Paper: PMC12699034
Gene lists read by software from the paper's tables and supplementary files (Rummagene). Names were converted to human gene symbols, whatever the organism studied; row order is not kept.

Column: 41467_2025_66018_MOESM4_ESM.xlsx-Supplementary_Figure_8-Unnamed_1
Genes (13): ADAM10 ADAM12 ADAM15 ADAM17 ADAM19 ADAM33 ADAM8 MMP14 MMP15 MMP16 MMP17 MMP24 MMP25
